Paper: PMC3405333
Source: Rummagene, which extracts columns of genes from supplementary tables. Genes are given as human symbols even where the study used another organism, and not in the table's order.

Column: 13167_2010_Article_28.pdf-3-IGFBP6
Genes (16): TAGLN3, KRT16, VIM, TXNDC9, PPP2R2A, ZNF266, OGN, PPID, NDUFS8, MYCL, SCGN, METTL3, PRL, TPH2, MMP19, TGM2

Column: 13167_2010_Article_28.nxml--Molecules
Caption: A total of 56 DEPs has been identified among NF adenomas and controls with **2**  Differentially expressed proteins identified in human nonfunctional pituitary adenoma tissues with 2DGE-based comparative proteomicsACOT2AKR1B1APOA1ATP5BCAPZBCD59COL6A2COX6B1CRYMCSN1S1 (includes EG:1446)DBIDPP7ERHERP29F10FYNGDI1GH1GH2GLO1GNAO1GPX4GSTM2HBB (includes EG:3043)HBDHSP90B1HSPB1HSPB8IDH1IGFBP6IGLC1IGLC3KRT16METTL3MMP19MYCL1NDUFS8OGNPPIDPPP2R2APRLSCGNTAGLN3TGM2TPH2TXNDC9VIMYWHAQ (includes EG:10971)ZNF266P40933-2P01842P18988
Genes (44): TAGLN3, COX6B1, GSTM2, GLO1, GH2, TXNDC9, ACOT2, NDUFS8, GDI1, ATP5F1B, HSP90B1, HSPB8, IGFBP6, PPID, HSPB1, ERP29, CAPZB, TPH2, GNAO1, TGM2, F10, VIM, MYCL, GPX4, PRL, OGN, HBD, DBI, KRT16, PPP2R2A, ERH, METTL3, GH1, APOA1, AKR1B1, ZNF266, DPP7, SCGN, FYN, COL6A2, MMP19, CRYM, IDH1, CD59
